Paper: PMC9352480
Source: Rummagene, which extracts columns of genes from supplementary tables. Genes are given as human symbols even where the study used another organism, and not in the table's order.

Column: BMRI2022-4436646.nxml--Gene
Caption: The prognostic values of TLRs with cancer type and p value are shown in **Table 2**  Detailed information of the survival analysis of the TLRs family in pan-cancer with significant p valueTLR1TLR2TLR3TLR4TLR5TLR6TLR7TLR8TLR9TLR10
Genes (10): TLR1, TLR10, TLR2, TLR3, TLR4, TLR5, TLR6, TLR7, TLR8, TLR9
